Paper: PMC11489316
Gene lists read by software from the paper's tables and supplementary files (Rummagene). Names were converted to human gene symbols, whatever the organism studied; row order is not kept.

Column: main.nxml-Table_4-Genes
Genes (163): RAF1, ABCG2, ESR1, MMP14, EGLN1, TYMS, UGT2B7, DAPK1, PRKCB, PLG, CYP1A2, ALK, MGLL, ESR2, PRKCA, FABP3, FASN, PLK1, MPO, PRKCE, JUN, CHEK2, BCL2L1, HDAC6, PTPN11, FGF1, MTNR1A, CA12, MMP13, MMP1, TOP2A, CCNA2, CYP2C19, INSR, CTSL, ODC1, VDR, ESRRA, STAT3, STS, CCNB1, MMP3, F2R, PPARG, NCSTN, RARB, MMP2, HPGD, IGFBP5, HSP90AA1, CDK6, MAPK14, PTPRF, FGF2, STAT1, BCHE, BCL2, PLAT, IGFBP2, PDE4D, EDNRA, CTSB, DNMT1, EP300, TNF, AKR1B1, IGF1R, NR3C1, MAPK3, HIF1A, AHR, ITGB1, HPSE, HDAC1, IGFBP1, AKT1, LCK, FGFR1, SRC, IDO1, AGTR1, FLT1, ABCC1, MET, PSEN2, MCL1, EGFR, CCR5, IDH1, PIK3CA, MAPT, FUT4, RELA, NEK2, AURKA, APEX1, CYP1A1, PTGS1, SCD, ESRRB, CA9, SHBG, PDK1, BCL2A1, NOS2, ERBB2, MMP9, PTK2, TP53, MDM2, PARP1, JAK2, SERPINE1, MDM4, AR, NQO1, CYP19A1, SYK, IGFBP3, CDK1, CDK2, CSF1R, CYP3A4, BRD4, KIT, CXCR3, GSK3B, ABCB1, ICAM1, PABPC1, ACHE, IL2, CNR2, PLA2G2A, REN, CHEK1, CYP1B1, CXCR2, CRHR1, PIK3CG, PLAU, PIM1, MAP2K1, PIK3R1, ITGB3, ADAM17, CYP17A1, CTNNB1, PTPN1, SREBF2, PTGS2, VEGFA, ITGAV, COMT, XDH, KDR, HSD17B1, ADRB2, PPARA, PLA2G4A, TERT, SIRT1, CDC25A
